Paper: PMC4662484
Source: Rummagene, which extracts columns of genes from supplementary tables. Genes are given as human symbols even where the study used another organism, and not in the table's order.

Column: oncotarget-06-19190.nxml--Sample_ID
Caption: USA [58]. Cells were cultured as previously described [9]. Cell monolayers were subcultured onto **1**  Clinical data of the 6 ACC patients analyzed in this studyC1C2C3C4C5C6
Genes (5): C2, C3, C4A, C5, C6
